Paper: PMC11282092 (part 1 of 2)
Source: Rummagene, which extracts columns of genes from supplementary tables. Genes are given as human symbols even where the study used another organism, and not in the table's order.

Column: 41467_2024_50527_MOESM7_ESM.xlsx-Table_S4-Unnamed_1
Genes (131): ABI3BP ACTA2 AHNAK ALDH1A3 ANGPTL1 APOE ATP1B1 BICC1 C11orf96 C1R CAVIN1 CCDC102B CCDC80 CD44 CDC42EP5 CFH CHODL CMYA5 COL11A1 COL12A1 COL15A1 COL1A1 COL1A2 COL3A1 COL4A1 COL4A2 COL5A1 COL5A2 COL5A3 COL6A1 COL6A2 COL6A3 CPE CPQ CRABP2 CREB3L1 CYTL1 DCN DPYSL3 EBF1 EDNRA EGFR ELN ENC1 EPS8 EVA1B FABP4 FAM114A1 FBLN5 FBN1 FCGRT FIBIN FRMD4A GALNT10 GLT8D2 GSN GXYLT2 HES4 HIC1 HTRA1 ID1 ID3 IGFBP5 IGFBP6 IGFBP7 IL11RA ITM2C LAMA4 LAMB1 LAMC1 LGALS1 LGALS3 LHFPL2 LRP1 LUM MAP1B MATN2 MEOX2 MGP MMP2 MMP23B MTUS1 MYL9 NAV3 NBL1 NEFM NIBAN1 NOTCH3 NR4A1 NR4A2 NRK NRP1 NUPR1 OGN PAG1 PCOLCE PDGFRL PDLIM2 PLAC9 PLPP3 POSTN PPP1R14A PTGS2 PTN RFLNB RHOC S100A4 S1PR3 SCN7A SELENOM SELENOP SERPINE2 SERPINH1 SFRP2 SLC40A1 SOCS3 SPARC SPARCL1 SULF1 TAGLN TAGLN2 TGFB1I1 TGFBI THBS4 THY1 TIMP1 TNMD TSHZ2 VCAN WNK1 ZFP36

Column: 41467_2024_50527_MOESM7_ESM.xlsx-Table_S4-Unnamed_2
Genes (99): ADD3 ANXA1 ANXA2 APLP2 B2M BST2 CAP1 CAV1 CAVIN1 CCL2 CCN2 CD248 CD44 CHPF CLIC1 CLU COL11A1 COL18A1 COL1A1 COL1A2 COL3A1 COL5A1 COL5A2 COL6A1 COL6A2 COL6A3 CST3 CTSB CTSC CTSD CTSL CXCL1 CXCL8 DAB2 DCN DHRS3 DLK1 EDNRA EMP1 EMP3 ERRFI1 EVA1B FAM20C FN1 FNDC3B FSTL1 FTH1 FTL GDF15 HLA-A HLA-B HLA-C IFI16 IFI27 IGFBP3 IGFBP6 ISLR ITM2B LAMA4 LAMC1 LGALS1 LOXL2 LRP1 LRRC17 LTBP3 LUM MGP MMP2 MT2A NPC2 NR2F2 PLAAT4 PLAT PLAUR POSTN PRNP PTX3 RHOC RRAS RRBP1 S100A10 S100A6 SELENOM SERPINE2 SERPINH1 SFRP4 SH3BGRL3 SHC1 SOD2 SPARC SQSTM1 TFPI TGM2 TIMP1 TNFAIP2 TSC22D1 TXNIP VIM WARS1

Column: 41467_2024_50527_MOESM7_ESM.xlsx-Table_S4-Unnamed_3
Genes (291): ABI3BP ADAMTS9 AHNAK AKAP12 ALDH1A3 ANXA1 ANXA2 APLP2 APOE ARHGAP24 ARID5B ARPC1B ASPN ATF3 ATF5 ATP1B1 B2M BICC1 BMP4 BST2 C11orf96 C1QTNF3 CACNB4 CADM1 CALD1 CALM1 CALR CAV1 CCDC102B CCDC80 CCL2 CCL5 CCN1 CCN2 CD44 CDC42EP5 CEBPB CEBPD CFH CHODL CLIC1 COL11A1 COL12A1 COL15A1 COL1A1 COL1A2 COL3A1 COL4A1 COL4A2 COL5A1 COL5A2 COL5A3 COL6A1 COL6A2 COL6A3 COL9A3 COLEC12 COXFA4L2 CRABP1 CRABP2 CREB3L1 CREB5 CTHRC1 CXCL12 DAB2 DCN DDR2 DLC1 DLK1 DNAJB1 DUSP1 EBF1 EDNRA EGFR EGR1 EMP1 EMP3 ENC1 ENPP2 EPHA3 EPHA4 EPS8 ERRFI1 EVA1B FABP5 FAM43A FAP FBLN1 FBN1 FBN2 FIBIN FILIP1L FN1 FOS FOSB FRMD4A FSTL1 FTH1 FTL GADD45B GAS2 GNAS GNG11 GOLGB1 GPC3 GPM6B GSN GYPC HERC5 HES4 HEY1 HIC1 HLA-A HSP90B1 HSPA5 HTRA1 ID1 ID3 IER2 IFI44 IFI6 IFIH1 IFIT1 IFIT2 IFIT3 IFITM3 IGF1 IGF2 IGFBP2 IGFBP4 IGFBP5 IGFBP6 IGFBP7 IL32 INHBA ISG15 ISLR ITM2A ITM2C JUN JUNB JUND KCNE4 KCTD12 KLF10 KLF2 KLF4 KLF6 LAMA4 LAMB1 LBH LDLR LGALS1 LGALS3 LHFPL6 LITAF LOXL2 LRRC17 LUM LY6E LYPD1 MAP1B MATN2 MEOX2 MGP MMP16 MMP2 MT-ATP6 MT-CO1 MT-CO2 MT-CO3 MT-CYB MT-ND2 MT-ND3 MT2A MTUS1 MXRA5 MXRA8 MYH9 NAV3 NEFM NFIA NFKBIA NFKBIZ NGFR NIBAN1 NOTCH3 NR3C1 NR4A1 NR4A2 NUCB2 NUPR1 OAF OASL OGN P4HA1 PAG1 PARP14 PCDH7 PCOLCE PDE4B PDGFRB PDGFRL PEG10 PLAAT4 PLAC9 PLOD2 PLPP3 PLSCR4 PMAIP1 PMP22 POSTN PPP1R14A PPP1R15A PRICKLE1 PRRX1 PTGER4 PTGS2 PTN RAB31 RDH10 RGS3 RHOB RHOC RHOU RIGI RND3 RNF213 ROBO1 RRAS RRBP1 RTN4 RUNX1T1 S100A10 S100A4 S100A6 SAT1 SCN7A SCN9A SELENOM SEMA3A SERPINE1 SERPINE2 SERPINF1 SERPINH1 SERTAD1 SFRP1 SFRP2 SGK1 SH3BGRL3 SLIT2 SNCAIP SOCS3 SOX4 SP100 SPARC SPARCL1 SPON2 SPRY1 SPTBN1 SQLE SQSTM1 SULF1 TAGLN2 TENT5A TFPI TGFB1I1 TGFBI THBS1 THBS4 THY1 TIMP1 TIMP3 TMSB10 TNFAIP6 TNMD TPM1 TSC22D1 TSHZ2 TSPAN5 TSPO TXNIP UBC UTRN VCAN WSB1 XBP1 ZC3HAV1 ZFHX4 ZFP36 ZFP36L2

Column: 41467_2024_50527_MOESM7_ESM.xlsx-Table_S4-Unnamed_4
Genes (168): ABI3BP ADAMTS9 ADD3 AHNAK AKAP12 ALDH1A3 ANXA1 ANXA2 APLP2 APOE ATP1B1 B2M BICC1 BST2 C11orf96 CACNB4 CALD1 CAV1 CCDC102B CCDC80 CCL2 CCN2 CD44 CDC42EP5 CFH CHODL CLIC1 CMYA5 COL11A1 COL12A1 COL15A1 COL1A1 COL1A2 COL3A1 COL4A1 COL4A2 COL5A1 COL5A2 COL5A3 COL6A1 COL6A2 COL6A3 COLEC12 CPQ CRABP2 CREB3L1 DAB2 DCN DHRS3 DLC1 DLK1 DUSP1 EBF1 EDNRA EGFR EGR1 ELN EMP1 EMP3 ENC1 ENPP2 EPHA3 EPS8 ERRFI1 EVA1B FBLN1 FBN1 FBN2 FIBIN FN1 FNDC3B FOS FOSB FRMD4A FSTL1 FTH1 FTL GALNT10 GSN HES4 HIC1 HLA-A HTRA1 ID1 ID3 IGFBP5 IGFBP6 IGFBP7 ISLR ITM2C KLF6 LAMA4 LAMB1 LAMC1 LGALS1 LGALS3 LOXL2 LRP1 LRRC17 LUM MAP1B MATN2 MEOX2 MGP MMP16 MMP2 MT2A MTUS1 NAV3 NEFM NIBAN1 NOTCH3 NR4A1 NR4A2 NRP1 NUPR1 OGN PAG1 PCOLCE PDGFRB PDGFRL PLAC9 PLOD2 PLPP3 POSTN PPP1R14A PRICKLE1 PRRX1 PTGS2 PTN RHOC RRAS RRBP1 S100A10 S100A4 S100A6 SAT1 SCN7A SELENOM SERPINE1 SERPINE2 SERPINH1 SFRP2 SH3BGRL3 SLIT2 SOCS3 SP100 SPARC SPARCL1 SQSTM1 SULF1 TAGLN2 TFPI TGFB1I1 TGFBI THBS1 THBS4 THY1 TIMP1 TNMD TSC22D1 TSHZ2 TXNIP UBC UTRN VCAN ZFHX4 ZFP36

Column: 41467_2024_50527_MOESM7_ESM.xlsx-Table_S4-Unnamed_6
Genes (114): ARHGAP11A ARL6IP1 ASPM ATAD2 AURKA AURKB BIRC5 BUB1 BUB1B BUB3 CCNA2 CCNB1 CCNB2 CCNF CDC20 CDC25B CDCA2 CDCA3 CDCA8 CDK1 CDKN3 CENPA CENPE CENPF CENPK CENPU CEP55 CKAP2 CKAP2L CKAP5 CKS2 CLSPN DBF4 DEPDC1 DHFR DLGAP5 DNMT1 DUT E2F1 ECT2 FAM111B FBXO5 FEN1 G2E3 GINS2 GPSM2 GTSE1 H2AX H3C4 HELLS HJURP HMGB2 HMGB3 HMMR KIF11 KIF14 KIF18A KIF20A KIF20B KIF22 KIF23 KIF2C KIF4A KNL1 KNSTRN KPNA2 LBR LMNB1 MCM3 MCM6 MCM7 MIS18BP1 MKI67 MXD3 MYBL2 MZT1 NCAPD2 NCAPG NDC80 NEK2 NUF2 NUSAP1 PCLAF PCNA PIF1 PIMREG PLK1 PRC1 PRR11 PSRC1 RACGAP1 RAD21 REEP4 RNF26 RRM1 RRM2 SACK1D SAPCD2 SGO1 SGO2 SMC4 SYNE2 TACC3 TOP2A TPX2 TROAP TTK TUBA1C TUBB4B TYMS UBE2C UBE2S UBE2T ZWINT

Column: 41467_2024_50527_MOESM7_ESM.xlsx-Table_S4-Unnamed_7
Genes (115): ANLN ANP32E ARHGAP11A ARL6IP1 ASPM AURKA AURKB BIRC5 BUB1 BUB1B BUB3 CALM2 CCDC88A CCNA2 CCNB1 CCNB2 CCNF CDC20 CDC25B CDC25C CDCA2 CDCA3 CDCA8 CDK1 CDKN3 CENPA CENPE CENPF CENPL CEP55 CIT CKAP2 CKAP2L CKAP5 CKS1B CKS2 DBF4 DEPDC1 DLGAP5 DTYMK ECT2 EMILIN1 FOXM1 GAS2L3 GTSE1 H2AX HDGF HJURP HMGB1 HMGB2 HMGB3 HMGN2 HMMR HNRNPA2B1 HP1BP3 JPT1 KDM5B KIF11 KIF14 KIF20A KIF20B KIF22 KIF23 KIF2C KIF4A KIFC1 KNL1 KNSTRN KPNA2 LBR MAD2L1 MARCKS MEX3A MIS18BP1 MKI67 MZT1 NCAPD2 NCAPG NDC80 NDE1 NEK2 NUCKS1 NUF2 PIF1 PIMREG PLK1 PRC1 PRR11 PSRC1 PTMS PTTG1 RACGAP1 RAD21 RANGAP1 RNF26 SACK1D SAPCD2 SGO2 SMC4 SPDL1 STMN1 SUN2 TACC3 TMPO TOP2A TPX2 TRIM59 TROAP TTK TUBA1B TUBA1C TUBB4B UBE2C UBE2S UBE2T

Column: 41467_2024_50527_MOESM7_ESM.xlsx-Table_S4-Unnamed_8
Genes (266): ABTB3 ACTG1 ADGRV1 AFG2A ALK AMBRA1 ANKS1B AOPEP APOO APP ARHGAP11B ARHGAP15 ARHGAP26 ASPM ATAD2 ATAD5 ATRNL1 AUTS2 BAIAP2L1 BCL2L14 BMP5 BMPR1B BRIP1 C21orf58 CACNA1A CACNA2D3 CADM2 CCDC3 CDH4 CDHR3 CDK6 CENPE CENPF CENPK CEP128 CHCHD3 CHN1 CHRM3 CIT CNKSR3 CPSF6 CREB5 CSMD1 CUX2 DACH1 DACH2 DCC DHFR DIAPH3 DIO2 DISC1 DLGAP1 DLGAP2 DNM3 DOCK10 DPP10 EEF1A1 EEF2 EYA2 EYA4 EZH2 FAT3 FGF14 FGFR4 FOXP1 GABRB3 GALNTL6 GAPDH GAS2 GNAS GNGT1 GPC3 GPC6 GPHN GRIP1 H4C3 HELLS HMCN2 HMGA2 HNRNPA1 HPSE2 HSP90AA1 HSP90AB1 IGF2 IGFBP2 IL17RD ITIH5 JAKMIP2 KANK1 KCNIP1 KCNIP4 KCNQ5 KIRREL3 KLHL29 LHFPL3 LINGO2 LRFN5 LRRTM4 LTBP1 MAGI1 MARK1 MCTP1 MEST MIS18BP1 MKI67 MMS22L MPPED2 MT-ATP6 MT-CO1 MT-CO2 MT-CO3 MT-CYB MT-ND2 MT-ND3 MT-ND4 MTMR7 MYO1E NACA NAV2 NCKAP5 NELL1 NFIA NFIB NKAIN3 NLGN1 NNAT NOS1 NRG3 NSD2 NTRK3 NUCKS1 OOEP PAX7 PDE10A PDE3B PDE4B PDGFC PKP4 PLD5 PLEKHA7 POLQ PRIM2 PRKAG2 PRKCE PRKD1 PSMA1 PTCHD4 PTMA PTPRT RACK1 RAD18 RANBP17 RASGRF2 RBFOX1 RFC3 RIMS2 RNF150 ROBO1 ROBO2 RPL10 RPL10A RPL11 RPL13 RPL13A RPL14 RPL15 RPL18 RPL19 RPL21 RPL23 RPL23A RPL27 RPL27A RPL28 RPL29 RPL3 RPL30 RPL32 RPL34 RPL35 RPL35A RPL36 RPL37 RPL37A RPL38 RPL4 RPL41 RPL5 RPL6 RPL7 RPL7A RPL8 RPLP0 RPLP1 RPLP2 RPS11 RPS12 RPS13 RPS14 RPS15 RPS16 RPS18 RPS19 RPS2 RPS20 RPS23 RPS24 RPS25 RPS27 RPS27A RPS3 RPS3A RPS4X RPS5 RPS6 RPS7 RPS8 RPS9 RPSA RPSA2 RRM2 RYR2 SCN9A SEMA5A SGMS1 SLC22A3 SLC25A6 SLC35F3 SLC38A1 SMC4 SNTG2 SORCS1 SOX4 SPATS2L SPC25 SPOCK1 SRRM4 SSBP2 SSH2 ST6GALNAC3 SULF2 SYNE2 TENM3 TFAP2B TLN2 TMEM132B TMEM132D TMSB10 TOP2A TPT1 TUBA1B TUBB TXNRD1 VGLL3 VIM WSCD1 WWOX XKR6 XPO5 XRN1 ZMAT4 ZNF536 ZNF704 ZNF804A ZNF90 ZRANB3

Column: 41467_2024_50527_MOESM7_ESM.xlsx-Table_S4-Unnamed_9
Genes (310): ACTB ACTG1 ALDOA ANLN ANP32E ARHGAP11A ARHGAP11B ARL6IP1 ASPM ATAD2 AURKA AURKB BARD1 BASP1 BIRC5 BLM BTG3 BUB1 BUB1B BUB3 C21orf58 CALM2 CALR CCDC34 CCDC85B CCDC88A CCNA2 CCNB1 CCNB2 CCNE1 CCNE2 CCNF CCNG2 CDC20 CDC25B CDC25C CDC45 CDC6 CDCA2 CDCA3 CDCA4 CDCA5 CDCA7 CDCA8 CDK1 CDKN1B CDKN3 CDT1 CENPA CENPE CENPF CENPK CENPM CENPN CENPU CENPV CENPW CEP55 CEP70 CHAF1A CHEK1 CIP2A CKAP2 CKAP2L CKAP5 CKB CKS1B CKS2 CLIC1 CLSPN CNTRL CSRP2 CTHRC1 CTNNAL1 DBF4 DBI DDX39A DEK DEPDC1 DHFR DIAPH3 DLGAP5 DNAJC9 DNMT1 DTL DTYMK DUT DYNLL1 E2F1 E2F8 ECT2 EGR1 EIF4EBP1 ENAH ENO1 ESCO2 EZH2 EZR FABP5 FADS1 FAM111A FAM111B FANCA FANCI FBXO5 FDFT1 FEN1 FGFR4 FOXM1 FZR1 G2E3 GAPDH GAS2L3 GGH GINS2 GMNN GPC3 GPSM2 GTSE1 H1-10 H1-2 H1-3 H1-4 H1-5 H2AC11 H2AC12 H2AC16 H2AC17 H2AC20 H2AX H2AZ1 H3C2 H3C4 H4C3 HDGF HELLS HERC5 HES1 HJURP HMGA1 HMGA2 HMGB1 HMGB2 HMGB3 HMGN2 HMMR HNRNPA2B1 HNRNPAB HNRNPD HP1BP3 HSP90AA1 HSP90B1 HSPA8 HSPD1 IER2 IFITM2 IFITM3 INCENP ITM2A JPT1 JUND KIF11 KIF14 KIF15 KIF18A KIF20A KIF20B KIF22 KIF23 KIF2C KIF4A KIF5B KIFC1 KNL1 KNSTRN KPNA2 LBR LGALS1 LITAF LMNB1 LMNB2 MAD2L1 MCM10 MCM2 MCM3 MCM4 MCM5 MCM6 MCM7 MDK MELK MIS18BP1 MKI67 MND1 MNS1 MSH2 MSH6 MXD3 MYBL2 MYOD1 MZT1 NASP NCAPD2 NCAPG NCAPH NDC80 NDE1 NEK2 NNAT NUCKS1 NUCLEOLIN NUF2 NUSAP1 ORC6 PA2G4 PARP1 PARPBP PCLAF PCNA PDGFA PFN1 PHF19 PHGDH PIF1 PIK3R3 PIMREG PLK1 PMAIP1 POLD3 PRAC2 PRC1 PRIM1 PRKDC PRR11 PSIP1 PSRC1 PTMA PTMS PTTG1 RACGAP1 RAD21 RAD51 RAD51AP1 RANBP1 RANGAP1 REEP4 RHNO1 RHOB RNASEH2A RNF26 RRM1 RRM2 RTKN2 SAC3D1 SACK1D SACS SAMD1 SAP30 SAPCD2 SCLT1 SCX SFPQ SGO1 SGO2 SKA2 SLBP SMC1A SMC2 SMC3 SMC4 SMTN SPAG5 SPC25 SPDL1 SQLE STMN1 SUN2 SYNE2 TACC3 TCEAL7 TIPE1 TK1 TMEM106C TMEM97 TMPO TMSB15A TOP2A TPI1 TPM4 TPX2 TRIM59 TROAP TTK TUBA1A TUBA1B TUBA1C TUBA4A TUBB TUBB4B TUBG1 TYMS UBALD2 UBE2C UBE2S UBE2T UNG USP1 WDR76 WEE1 ZWINT

Column: 41467_2024_50527_MOESM7_ESM.xlsx-Table_S4-Unnamed_10
Genes (157): ACTG1 ANLN ANP32E ARHGAP11A ARHGAP11B ARL6IP1 ASPM ATAD2 AURKA AURKB BIRC5 BUB1 BUB1B BUB3 C21orf58 CALM2 CCDC88A CCNA2 CCNB1 CCNB2 CCNF CDC20 CDC25B CDC25C CDCA2 CDCA3 CDCA8 CDK1 CDKN3 CENPA CENPE CENPF CENPK CENPU CEP55 CIT CKAP2 CKAP2L CKAP5 CKS1B CKS2 CLSPN DBF4 DEPDC1 DHFR DIAPH3 DLGAP5 DNMT1 DTYMK DUT E2F1 ECT2 EZH2 FAM111B FBXO5 FEN1 FGFR4 FOXM1 G2E3 GAPDH GAS2L3 GINS2 GPC3 GPSM2 GTSE1 H2AX H3C4 H4C3 HDGF HELLS HJURP HMGA2 HMGB1 HMGB2 HMGB3 HMGN2 HMMR HNRNPA2B1 HP1BP3 HSP90AA1 KIF11 KIF14 KIF18A KIF20A KIF20B KIF22 KIF23 KIF2C KIF4A KIFC1 KNL1 KNSTRN KPNA2 LBR LMNB1 MAD2L1 MCM3 MCM6 MCM7 MIS18BP1 MKI67 MXD3 MYBL2 MZT1 NCAPD2 NCAPG NDC80 NDE1 NEK2 NNAT NUCKS1 NUF2 NUSAP1 PCLAF PCNA PIF1 PIMREG PLK1 PRC1 PRR11 PSRC1 PTMA PTMS PTTG1 RACGAP1 RAD21 RANGAP1 REEP4 RNF26 RRM1 RRM2 SACK1D SAPCD2 SGO1 SGO2 SMC4 SPC25 SPDL1 STMN1 SUN2 SYNE2 TACC3 TMPO TOP2A TPX2 TRIM59 TROAP TTK TUBA1B TUBA1C TUBB TUBB4B TYMS UBE2C UBE2S UBE2T ZWINT

Column: 41467_2024_50527_MOESM7_ESM.xlsx-Table_S4-Unnamed_12
Genes (73): ACTA1 ACTC1 ACTN2 AK1 ARPP21 ATP2B1 BIN1 BLCAP CHRNA1 CHRND CKM COBL COL25A1 CYB5R1 DCLK1 DES DLG2 DOK7 ERBB3 FILIP1 FLNC FNDC5 FST GPC1 GYG1 HIPK3 HSPB3 IL17B KIF19 KLHL41 KREMEN2 LRRN1 MACF1 MAP1A MEF2C MRLN MYH3 MYL1 MYL11 MYL4 MYL5 MYOG MYOZ2 NEB NES NEU4 NEXN PDE4DIP PLS3 RASSF4 RBM24 RGR RYR1 SCRIB SELENOW SEPTIN4 SHD SMPX SRPK3 STAC3 SYNPO2L TNNC1 TNNC2 TNNI1 TNNI2 TNNT2 TNNT3 TPM1 TSPAN33 TTN UNC45B VGLL2 ZNF106

Column: 41467_2024_50527_MOESM7_ESM.xlsx-Table_S4-Unnamed_13
Genes (119): A2M ACTC1 ACTN2 ALPK3 APOBEC2 ARPP21 ATP2B1 BIN1 BLCAP BTG1 C1orf105 CAP2 CASQ2 CASZ1 CCND1 CDH15 CFL2 CHRNA1 CHRNB1 CHRND CHRNG CKB CKM COBL COX6A2 CRYAB CSRP3 CYB5R1 DCLK1 DES DOK7 DYSF EHBP1L1 ENO3 ERBB3 FABP3 FILIP1 FITM1 FLNC FNDC5 GLRX GPC1 HRC HSPB1 HSPB3 INPPL1 ISG15 ITGA6 KLF5 KLHL41 LMNA LMO7 LMOD3 MACF1 MAP3K7CL MEF2C METRN MOSPD1 MRLN MTSS1 MYBPH MYH3 MYL1 MYL11 MYL4 MYL6B MYMX MYOD1 MYOG NCALD NEB NES NGFR NNMT NUAK1 PALLD PDLIM3 PDLIM5 PDLIM7 PHLDA1 PRDX6 PRKAR1A RASSF4 RBM24 RGS16 RYR1 S100A13 S100A4 SCX SELENOW SEPTIN4 SERPINI1 SETD7 SHD SHISA2 SIRT2 SMPX SMYD1 SOX8 SPTBN1 SRPK3 STAC3 SYNPO2L TNNC1 TNNC2 TNNI1 TNNI2 TNNT1 TNNT2 TNNT3 TPM1 TPM2 TRIM72 TTN TUBB6 UBE2E3 USP18 ZBTB18 ZNF106

Column: 41467_2024_50527_MOESM7_ESM.xlsx-Table_S4-Unnamed_14
Genes (385): A2M ABAT ABCC5 ABLIM1 ABLIM2 ABLIM3 ABR ACOT11 ACTA1 ACTC1 ACTN2 ACVR2A ACYP2 ADAM12 ADCY2 ADGRA1 AFAP1L1 AGBL1 AKAP13 AKAP6 AKAP9 ALPK2 ANK2 ANK3 ANKRD1 ANKRD10 ANKRD44 ANKS1A ANTXR2 ARHGAP24 ARHGAP39 ARHGEF3 ARHGEF6 ARHGEF7 ARPP21 ASB5 ASIC2 ASTN2 ATP1B3 ATP2A2 ATP2B1 B4GALNT3 BCAR3 BCAT1 BEST3 BICDL1 BIN1 BLCAP C12orf42 CACNA1S CACNA2D1 CACNA2D4 CADM2 CAP2 CASQ2 CASS4 CASZ1 CAV3 CBLN2 CBR4 CCDC141 CCDC39 CCNG2 CCSER1 CCSER2 CD36 CD82 CDH13 CDH15 CELA2B CELF2 CHD7 CHN2 CHRNA1 CHRNB1 CHRND CHRNG CHST11 CKB CLCN5 CLSTN2 CNOT6L CNR1 CNTN5 COBL COL18A1 COL25A1 COQ8A CORO1C CRADD CTNNA2 CTNNA3 CXCL13 CYB5R1 DAG1 DAPK2 DCLK1 DDX60L DENND1A DEPTOR DES DGKB DIO2 DLG2 DMD DMPK DNAH14 DNAH17 DOCK9 DPP6 DRC11 DST DTNA DTWD1 DYNC1I1 DYSF EFTUD2 EIF4E2 ELAVL2 ELMO1 EML6 ENAH ENPP6 EPB41L2 EPHB1 ERBB3 ESRRG FAM227B FBXL17 FBXO32 FGD4 FGF13 FGF7 FHOD3 FILIP1 FNDC5 FOXO1 FOXP2 FRAS1 FRMPD1 FSTL4 GEN1 GPC1 GPC4 GRIN3A GYS1 H2AC6 HCN1 HDAC9 HES6 HIP1 HIPK3 HIVEP2 HS3ST5 HS6ST2 IL7 INPP4B INPPL1 ITGA6 ITGB6 ITPK1 JAM3 JPH2 KANK4 KCND3 KCNN3 KCNQ1 KCTD16 KIAA1217 KIF1B KIF26B KIFC3 KREMEN1 KREMEN2 LAMA2 LAMA5 LDB3 LIMA1 LIMCH1 LIMK2 LMO7 LRBA LRRFIP1 LRRFIP2 LRRN1 LZTS1 MACF1 MAMDC2 MAML3 MAP2 MAP2K1 MARCHF3 MCU MED13L MEF2C MEGF10 MICU1 MICU2 MLIP MLLT3 MNAT1 MPPED2 MSI2 MTHFD1L MTSS1 MTSS2 MUSK MYH3 MYH7B MYH8 MYL1 MYL11 MYL4 MYLK4 MYO10 MYO16 MYO18B MYOG MYOM1 MYOM3 MYOZ2 MYPN NALF1 NCALD NCAM1 NCOA1 NDUFB9 NEB NES NEXN NFASC NIN NKAIN2 NPNT NR3C2 NR6A1 NRCAM OBSCN OLFML2A OLFML2B PAK3 PALLD PCDH15 PDE4DIP PDLIM3 PDLIM5 PDZRN4 PGBD5 PGCKA1 PGM5 PITPNM3 PKIA PLCE1 PLCL2 PLD3 PLS3 PLXNA2 PLXNA4 PPFIA4 PPM1E PPM1H PPP1R12B PRAG1 PRKAR1A PRKCH PRKN PRUNE2 PSEN2 PTGFR PTPRD PXN QKI QTMAN RALGPS2 RASSF4 RBFOX2 RBM20 RBM24 RBPJ REEP1 RELL1 RFLNA RGR RGS7 RHOBTB3 RIN2 RIPOR2 RNF150 RNF217 RRAS2 RTN4 RUBCNL RUNX1 RYR1 SAMD3 SAMD4A SASH1 SCN3A SCN3B SDK1 SDK2 SEL1L3 SELENOW SEMA3D SEMA6A SEMA6B SEPTIN4 SERPINI1 SESN1 SETD7 SGCD SHISA9 SHROOM3 SIRT2 SKP2 SLC24A2 SLC24A3 SLC38A6 SLC4A4 SLF2 SMC6 SMOC1 SMYD1 SNTB1 SORBS2 SOX6 SPAG6 SPG21 SPTAN1 SPTBN1 SRGAP2 SRL SRPK3 ST6GALNAC5 STAC3 STARD13 STIM2 STK10 SUMF1 SVIL SYNE1 SYNPO2 SYT1 SYT17 TACC2 TBC1D1 TEAD4 TGFB2 TMCC1 TMCC2 TMEM108 TMEM38A TNFRSF19 TNIK TNNI1 TNNT2 TNNT3 TP63 TPM3 TRAM2 TRDN TRIM55 TRIO TSPAN12 TTC3 TTLL7 TTN TULP4 UBE2E2 UBE2E3 UNC45B UNC80 VASH2 VAV3 WDR44 WNT9A WSCD1 WWTR1 XRN1 ZC2HC1A ZC3H12C ZNF106 ZNF521 ZNRF2 ZSWIM6

Column: 41467_2024_50527_MOESM7_ESM.xlsx-Table_S4-Unnamed_15
Genes (353): A2M ACTA1 ACTA2 ACTC1 ACTN1 ACTN2 ACVR2A ADAMTS5 ADM AFAP1L1 AGL AHNAK AIF1L AKAP6 ALDOA ALPK2 ANK2 ANKRD1 ANTXR2 ANXA2 APOBEC2 ARHGAP24 ARK2C ARPP21 ASB5 ATP2A1 ATP2B1 BIN1 BLCAP BTG1 C11orf96 C1orf105 CACNA1S CACNA2D1 CACNB1 CADM2 CALM1 CAP2 CASQ2 CASZ1 CAV3 CAVIN4 CCDC141 CCN2 CD9 CDC42EP3 CDH15 CDKN1A CDKN1C CHRNA1 CHRNB1 CHRND CHRNG CITED2 CKB CKM CLSTN2 COBL COL12A1 COL19A1 COL25A1 COX6A2 COX7A1 CPEB4 CRACR2B CRIP2 CRYAB CSDC2 CSRP2 CSRP3 CTNNA3 CXXC5 CYB5R1 DAPK2 DCLK1 DDIT3 DEPTOR DES DLG2 DMD DMPK DNAJB9 DOK7 DST DUSP4 DUSP6 DYSF EEF1A2 EGLN3 EGR2 EGR3 EHBP1L1 EHD4 ENO3 ERBB3 ERBB4 F13A1 FBLIM1 FBXO32 FGF13 FGF7 FHL1 FILIP1 FITM1 FLNC FNDC5 FOLR1 FRAS1 FRY GADD45G GAPDH GATM GLRX GMPR GPC1 GPC4 GSN H2AC6 H2BC5 HERPUD1 HES6 HIPK3 HIVEP2 HRC HSPA5 HSPB1 HSPB3 IGF2 IGFBP3 IL17B IL32 INPP4B ISYNA1 ITGA4 ITGA6 ITGB6 JPH2 JPT1 KCNJ6 KDM5B KIF1A KIF5B KISS1 KLF5 KLHL41 KREMEN2 LAMA2 LDB3 LIMA1 LMNA LMO7 LMOD3 LRRN1 LSAMP LZTS1 MACF1 MAMDC2 MAP1A MAP2K1 MAP3K7 MAP3K7CL MEF2C METRN MME MMP11 MRAS MT-ATP6 MT-CO2 MT-CYB MT-ND3 MT-ND4 MT-ND4L MT-ND5 MT-ND6 MTSS1 MYBPC1 MYBPC2 MYBPH MYH3 MYH7B MYH8 MYL1 MYL11 MYL4 MYL6B MYL9 MYMK MYO10 MYO18B MYOD1 MYOG MYOM1 MYOM3 MYOZ1 MYOZ2 MYPN NCALD NCAM1 NCKAP5 NCOA1 NEB NEFM NELL1 NES NEU4 NEXN NGFR NKAIN4 NNMT NPNT NPY NRN1 NSMCE1 NTM NUAK1 NUDT14 OBSCN OLFML3 OSBPL6 P4HA1 P4HA2 PALLD PARM1 PDE4DIP PDIA4 PDK1 PDLIM3 PDLIM4 PDLIM5 PDLIM7 PGF PHLDA1 PHLDB2 PI15 PKIA PLAAT3 POLA2 PPP1R14B PPP1R3C PRDX6 PRKG1 PRUNE2 PTGDS PTGFR RAMP1 RARRES2 RASSF4 RBM20 RBM24 RBP1 REEP1 RGS16 RIMS4 RIPOR2 RNF217 RTN4 RUNX1 RYR1 RYR2 RYR3 S100A10 S100A11 S100A13 S100A4 S100A6 SAMD5 SASH1 SCN3B SCRIB SCT SCX SDF2L1 SELENOW SEMA6A SEMA6B SEPTIN4 SERPINF1 SERPINI1 SETD7 SGCD SHD SHISA2 SHISA9 SHROOM3 SIPA1L2 SIX1 SLC16A3 SLC25A4 SLF2 SLN SMPX SMYD1 SNTB1 SNX18 SORBS2 SPARC SPRY1 SPRY2 SPTBN1 SRL SRPK3 SSPN ST6GALNAC5 STAC3 STC2 STMN1 SUGP1 SVIL SYNPO2 SYNPO2L TCEA3 TEAD4 TMEM108 TMEM38A TMSB10 TNFRSF12A TNFSF13B TNNC1 TNNC2 TNNI1 TNNI2 TNNT1 TNNT2 TNNT3 TP63 TPM1 TPM2 TRDN TRIM54 TRIM55 TSPAN13 TSPAN33 TSPAN7 TTLL7 TTN TUBA1A TUBB2A TUBB6 TXLNB UBE2E3 UCP2 UNC45B VASH2 VAV3 VGLL2 VGLL3 VIM WWTR1 XIRP2 YBX3 ZBTB18 ZEB2 ZNF106

Column: 41467_2024_50527_MOESM7_ESM.xlsx-Table_S4-Unnamed_16
Genes (206): A2M ACTA1 ACTC1 ACTN2 ACVR2A AFAP1L1 AKAP6 ALPK2 ANK2 ANKRD1 ANTXR2 APOBEC2 ARHGAP24 ARPP21 ASB5 ATP2B1 BIN1 BLCAP BTG1 C1orf105 CACNA1S CACNA2D1 CADM2 CAP2 CASQ2 CASZ1 CAV3 CCDC141 CDH15 CHRNA1 CHRNB1 CHRND CHRNG CKB CKM CLSTN2 COBL COL25A1 COX6A2 CRYAB CSRP3 CTNNA3 CYB5R1 DAPK2 DCLK1 DEPTOR DES DLG2 DMD DMPK DOK7 DST DYSF EHBP1L1 ENO3 ERBB3 FBXO32 FGF13 FGF7 FILIP1 FITM1 FLNC FNDC5 FRAS1 GLRX GPC1 GPC4 H2AC6 HES6 HIPK3 HIVEP2 HRC HSPB1 HSPB3 IL17B INPP4B INPPL1 ITGA6 ITGB6 JPH2 KLF5 KLHL41 KREMEN2 LAMA2 LDB3 LIMA1 LMNA LMO7 LMOD3 LRRN1 LZTS1 MACF1 MAMDC2 MAP1A MAP2K1 MAP3K7CL MEF2C METRN MTSS1 MYBPH MYH3 MYH7B MYH8 MYL1 MYL11 MYL4 MYL6B MYO10 MYO18B MYOD1 MYOG MYOM1 MYOM3 MYOZ2 MYPN NCALD NCAM1 NCOA1 NEB NES NEU4 NEXN NGFR NNMT NPNT NUAK1 OBSCN PALLD PDE4DIP PDLIM3 PDLIM5 PDLIM7 PHLDA1 PKIA PLS3 PRDX6 PRKAR1A PRUNE2 PTGFR RASSF4 RBM20 RBM24 REEP1 RGR RGS16 RIPOR2 RNF217 RTN4 RUNX1 RYR1 S100A13 S100A4 SASH1 SCN3B SCRIB SELENOW SEMA6A SEMA6B SERPINI1 SETD7 SGCD SHD SHISA2 SHISA9 SHROOM3 SIRT2 SLF2 SMPX SMYD1 SNTB1 SORBS2 SPTBN1 SRL SRPK3 ST6GALNAC5 STAC3 SVIL SYNPO2 SYNPO2L TEAD4 TMEM108 TMEM38A TNNC1 TNNC2 TNNI1 TNNI2 TNNT1 TNNT2 TNNT3 TP63 TPM1 TPM2 TRDN TRIM55 TSPAN33 TTLL7 TTN TUBB6 UBE2E3 UNC45B VASH2 VAV3 VGLL2 WWTR1 ZBTB18 ZNF106

Column: 41467_2024_50527_MOESM8_ESM.xlsx-PAX3-FOXO1_FP-RMS-Supplementary_Data_5_Cluster_markers_identified_across_the_FP-RMS_PAX3_FOXO1_RMS_subtype-specific_datasets
Genes (897): ABLIM1 ACAT2 ACSL3 ACTA1 ACTA2 ACTB ACTC1 ACTG1 ACTG2 ACTN1 ACTN2 ACVR2A ADAMTS1 ADAMTS5 AFAP1 AFAP1L1 AGL AHNAK AIF1L AK1 AKAP12 AKAP6 AKAP9 ALPK2 ALPK3 ANK2 ANK3 ANKRD1 ANKRD11 ANKRD36C ANKRD44 ANLN ANP32E ANXA1 ANXA2 APOBEC2 APOE APP ARHGAP11A ARHGAP24 ARHGAP26 ARHGAP29 ARHGEF28 ARHGEF6 ARID5B ARL4C ARL6IP1 ARL6IP5 ARMCX3 ARPP21 ASB5 ASF1B ASNS ASPM ATAD2 ATF3 ATL1 ATP1A2 ATP2A1 ATP2B1 ATP2B4 AURKA AURKB B2M BACH2 BARD1 BASP1 BCAT1 BCHE BCL11B BEX1 BIN1 BIRC5 BLCAP BLM BMP7 BNIP3 BRCA1 BRD8 BST2 BTBD17 BTG1 BTG3 BUB1 BUB1B BUB3 C11orf96 C14orf132 C1orf105 C21orf58 CA3 CACNA2D1 CACNB1 CALCRL CALD1 CALM2 CALR CAMK2D CAMK2N1 CANX CAP1 CAP2 CARHSP1 CASQ2 CASZ1 CAV1 CAV3 CAVIN4 CBX5 CCDC102B CCDC141 CCDC18 CCDC34 CCDC85B CCDC88A CCN1 CCN2 CCNA2 CCNB1 CCNB2 CCND2 CCNE1 CCNE2 CCNF CCP110 CCSAP CD24 CD36 CD44 CDC20 CDC25A CDC25B CDC25C CDC42EP3 CDC6 CDCA2 CDCA3 CDCA4 CDCA5 CDCA7 CDCA7L CDCA8 CDH2 CDK1 CDK5RAP2 CDKN1A CDKN1B CDKN1C CDKN2D CDKN3 CDT1 CENPA CENPE CENPF CENPK CENPM CENPU CENPV CEP350 CEP55 CFL2 CHAF1A CHCHD10 CHD7 CHEK1 CHGA CHML CHMP2B CHPF CHRNA1 CHRNA3 CHRND CHRNG CITED2 CKAP2 CKAP2L CKAP5 CKB CKM CKS1B CKS2 CLIC1 CLSPN CLSTN2 CLU CNN3 CNR1 COBL COL16A1 COL18A1 COL19A1 COL1A1 COL1A2 COL21A1 COL25A1 COL3A1 COL4A1 COL4A2 COL5A1 COL5A2 COL6A1 COL6A2 CORO1A COX6A2 COX7A1 CPEB4 CREB5 CRIM1 CRIP2 CRMP1 CRYAB CSRP2 CSRP3 CST3 CTNNAL1 CTNND2 CXADR CXXC5 CYB5R1 CYBA CYYR1 DACH1 DBF4 DBN1 DCAF7 DCLK1 DCX DDIT3 DDIT4 DDR2 DDX39A DEK DEPDC1 DEPDC1B DEPTOR DES DHFR DIO2 DLG2 DLGAP5 DLK1 DMD DMPK DNAJB4 DNER DNM3 DNMT1 DOK7 DPYD DPYSL3 DPYSL5 DRAXIN DSEL DST DTL DTNA DTYMK DUSP4 DUSP6 DUT DYNC1H1 DYNLL1 DYSF E2F1 EBF1 ECE1 ECM1 ECT2 EDNRA EEF1A2 EGLN3 EIF4EBP1 ELAVL2 ELAVL3 EMC10 ENC1 ENO3 EPHB2 ERBB3 ERRFI1 ESCO2 ETV1 EXO1 EYA4 EZH2 FABP7 FAM110B FAM111B FAM13C FAM171B FANCA FANCI FARP1 FAT3 FBLN1 FBN1 FBXO32 FBXO5 FCRLA FDFT1 FEN1 FGD6 FGF7 FHL1 FILIP1 FITM1 FLNA FLNC FLRT2 FN1 FNDC3B FNDC5 FOXC2 FRAS1 FREM2 FRMD3 FRMD6 FRY FST FSTL1 FSTL4 FTH1 FTL FXYD1 GABRB3 GADD45A GADD45G GAMT GAS2L3 GBP1 GBP2 GFRA1 GINS2 GJD2 GMNN GMPR GNG11 GNG4 GPC1 GPC3 GPC6 GPX3 GSN GTSE1 GUCY1A2 GYS1 H1-0 H1-10 H1-2 H1-4 H1-5 H2AC20 H2AC25 H2AC6 H2AZ1 H4C3 HCN1 HDAC9 HDGF HELLS HES1 HES4 HES6 HEY1 HIPK3 HIRIP3 HJURP HJV HK1 HLA-A HLA-C HMGA1 HMGA2 HMGB1 HMGB2 HMGB3 HMGN2 HMMR HNRNPA2B1 HNRNPAB HNRNPD HNRNPU HP1BP3 HRC HS3ST4 HS3ST5 HSP90B1 HSPA12A HSPA5 HSPB1 HSPB2 HSPB3 ID3 IER3 IFI16 IFI44 IFIT3 IFITM2 IFITM3 IFT25 IGFBP2 IGFBP3 IGFBP5 IGFBP6 IGFBP7 IL17B IL32 IL33 INCENP IRS1 IRS2 ISG15 ITGA1 ITGA3 ITGA6 ITGB6 ITM2B JAG1 JPT1 JUN KAZN KCNIP4 KCNMA1 KCNQ2 KDM5B KHDRBS3 KIAA0586 KIF11 KIF14 KIF15 KIF18A KIF19 KIF1A KIF1B KIF20A KIF20B KIF22 KIF23 KIF26B KIF2C KIF4A KIF5B KIF5C KIFC1 KLF10 KLF5 KLHL40 KLHL41 KNL1 KNSTRN KPNA2 KREMEN2 L1CAM LAMA4 LAMB1 LBH LBR LDB3 LDHA LGALS1 LGALS3BP LIMA1 LIMCH1 LITAF LMCD1 LMNA LMNB1 LMNB2 LMO4 LMO7 LMOD2 LMOD3 LOXL1 LOXL2 LPL LRRC17 LRRC39 LRRN1 LZTS1 MACF1 MAD2L1 MAML2 MAP1A MAP1B MAP2 MAP3K7 MAPT MARCKS MB MBP MCM10 MCM3 MCM4 MCM5 MCM6 MCM7 MDK MEF2A MEF2C MEX3A MGP MID1 MIS18BP1 MKI67 MLLT11 MLLT3 MND1 MOSPD1 MRAS MRLN MSH2 MSH6 MT-ND5 MT2A MTHFD2 MTSS1 MXD4 MYBL2 MYBPC1 MYBPC2 MYBPH MYCN MYH3 MYH7 MYH7B MYH8 MYL1 MYL11 MYL12A MYL4 MYL5 MYL6 MYL6B MYMK MYO10 MYO18A MYO5B MYOD1 MYOG MYOM1 MYOM3 MYOT MYOZ2 MYPN MYT1L MZT1 NALF1 NASP NAV1 NCAM1 NCAPD2 NCAPG NCOA1 NDC80 NDE1 NEB NECAB1 NEK2 NES NEXN NFASC NHLH1 NICOL1 NKAIN4 NNAT NNMT NOTCH3 NPDC1 NPNT NPPA NQO1 NR2F2 NRIP1 NRXN3 NSG1 NSG2 NT5DC2 NUAK1 NUCB2 NUCKS1 NUDT14 NUF2 OBSCN ODF2 OLFM2 ONECUT2 PAG1 PALLD PALM2AKAP2 PALMD PAM PARM1 PARP1 PBK PBX1 PCDH11X PCLAF PCNA PCP4 PCSK1N PDE1A PDE4DIP PDGFA PDIA3 PDIA4 PDIA6 PDLIM3 PDLIM4 PDLIM5 PDZD2 PEG10 PEG3 PGAM2 PHF19 PHF21B PHGDH PID1 PIF1 PIMREG PITX2 PKIB PKMYT1 PKP1 PLAT PLEKHG4B PLIN3 PLK1 PLK2 PLXNC1 PMAIP1 PMEPA1 PNRC1 POLD3 PON2 POSTN POU2F2 POU4F1 PPFIA2 PPFIA4 PPIB PPP1R15A PPP1R1A PRC1 PRCD PRDX1 PRDX2 PRDX6 PRICKLE1 PRIM1 PRKAR1A PRKAR2B PRKDC PRKG1 PRL PROX1 PRR11 PRR32 PRUNE2 PSAT1 PSD3 PSIP1 PSRC1 PTMS PTN PTTG1 PXMP2 RAB32 RACGAP1 RAD21 RAD51 RANBP1 RANGAP1 RASSF4 RBBP8 RBFOX1 RBFOX3 RBM24 RBMS3 RBP1 RCAN2 REEP1 RFC2 RHOB RHOC RIPOR2 ROBO2 RORA RPRM RPS27L RRAS RRBP1 RRM1 RRM2 RTN4 RUNX1 RUNX1T1 RYR1 RYR2 S100A10 S100A11 S100A6 SAC3D1 SACK1D SACS SAMD1 SAMD11 SAMD4A SAMD5 SAPCD2 SASH1 SATB1 SCN3B SCT SCX SDC3 SELENOW SEMA3A SEMA3C SEMA3D SEMA5A SEMA6A SEMA6B SEMA6D SERINC2 SERPINH1 SESN3 SFPQ SFRP1 SGCD SGCG SGO1 SGO2 SH3BGRL SH3BGRL3 SH3BP5 SH3PXD2A SHC1 SHCBP1 SHD SHISA2 SHISA9 SIPA1L2 SKA2 SKA3 SKAP2 SLBP SLC12A2 SLC18A1 SLC25A4 SLC3A2 SLC43A2 SLC7A5 SLN SMC1A SMC2 SMC3 SMC4 SMPX SMYD1 SOBP SOHLH2 SOX11 SOX4 SOX6 SPARC SPARCL1 SPATS2L SPC25 SPDL1 SPINT2 SPRY1 SPTAN1 SPTBN1 SQLE SQSTM1 SRGAP3 SRL SRPK3 SRRM4 SSTR2 STAC3 STATH STC1 STMN1 STMN4 SVIL SYNE1 SYNE2 SYNPO2 SYNPO2L SYP SYT4 SYTL2 TACC3 TAGLN TAGLN2 TAGLN3 TCAP TCEAL7 TCF4 TEAD1 TES TFAP2B TFPI TFRC TGFB2 THSD7A TIMP1 TIMP2 TIMP3 TMEM132B TMEM38A TMOD1 TMPO TMSB10 TMSB4X TMX4 TNC TNIK TNNC1 TNNC2 TNNI1 TNNI2 TNNT1 TNNT2 TNNT3 TOP2A TPI1 TPM1 TPM2 TPM3 TPM4 TPX2 TRDN TRIB3 TRIM54 TRIO TROAP TSC22D1 TSPAN12 TSPAN18 TSPAN33 TSPAN7 TTK TTN TUBA1A TUBA1B TUBA1C TUBA4A TUBB TUBB2A TUBB2B TUBB4B TUBB6 TULP4 TXNIP TYMS UACA UBC UBE2C UBE2E3 UBE2H UBE2S UBE2T UCHL1 UGCG UGT3A1 UHRF1 UNC45B USP1 USP18 VASH2 VCAN VCL VEGFA VGLL2 VGLL3 VIM VMO1 VPS13D VSTM2L WDR76 WSB1 WWTR1 XIRP1 XRCC2 YBX3 ZBTB18 ZBTB20 ZEB1 ZEB2 ZNF106 ZNF462 ZNF521 ZNF556 ZNF608 ZWINT
